Paper: PMC13763213
Source: Rummagene, which extracts columns of genes from supplementary tables. Genes are given as human symbols even where the study used another organism, and not in the table's order.

Column: v1.xml-Table_3-Germline_Genetic_Group
Genes (5): ATM, BRCA2, BRCA1, CHEK2, PALB2
